Paper: PMC9355658
Source: Rummagene, which extracts columns of genes from supplementary tables. Genes are given as human symbols even where the study used another organism, and not in the table's order.

Column: fimmu-13-953546.nxml--Cancer
Caption: nephritis (n = 2), hepatitis, hypophysitis and others (for exact patient characteristics, refer to **Table 1**)  Patient characteristics and clinical featuresMMDMNMMUPMCCSCCHCC
Genes (5): HYCC1, MCC, DMPK, GNE, SERPINB3
